Gene lists read by software from the paper's tables and supplementary files (Rummagene). Names were converted to human gene symbols, whatever the organism studied; row order is not kept.

Genes (7): PRDX5, PRDX6, PRDX2, PRDX4, PRDX3, PRDX1, GAPDH
Column: 12672_2025_Article_1872.nxml-Table_2-Gene

Genes (6): PRDX6, PRDX4, PRDX1, PRDX3, PRDX2, PRDX5
Column: 12672_2025_Article_1872.nxml-Table_3-siRNA

Paper: PMC11953502
